Paper: PMC11777256
Source: Rummagene, which extracts columns of genes from supplementary tables. Genes are given as human symbols even where the study used another organism, and not in the table's order.

Column: sciadv.adr8837_sm.pdf-7-Target_gene_name
Genes (7): ALDH1L2 CRLS1 GOT2 LONP1 MT-ND1 MTHFD2 SHMT2
